Gene lists read by software from the paper's tables and supplementary files (Rummagene). Names were converted to human gene symbols, whatever the organism studied; row order is not kept.

Genes (14): BTNL2, C6orf15, FADS2, HFE, HLA-G, NAT2, RIPOR2, RNF39, TEX14, TF, TFRC, TMPRSS6, WDR75, ZAN
Column: 41467_2020_17312_MOESM1_ESM.docx-2-SNP_Label
Caption: disease. In bold are traits with heterogeneous correlations (Phet < 0.05). Displayed here are **1**  Supplementary Information

Genes (8): ABLIM1, BCL3, CDKN2B, CKM, EDAR, FOXO3, IGF1R, TENT5C
Column: 41467_2020_17312_MOESM10_ESM.xlsx-SData_7_-_Hallmark-Genes
Caption: list of cis- and trans-acting genes for gene set enrichment in 50 hallmark and **7**  Supplementary Data 7

Genes (7): APOE, FGD6, FOXO3, LDLR, LPA, SLC4A7, ZW10
Column: 41467_2020_17312_MOESM10_ESM.xlsx-SData_7_-_Biological_Processes-Locus; 41467_2020_Article_17312.nxml--Locus; 41467_2020_17312_MOESM8_ESM.xlsx-Supplementary_Data_5_-_Cis-Unnamed_0
Caption: list of cis- and trans-acting genes for gene set enrichment in 50 hallmark and **7**  Supplementary Data 7

Genes (53): ABLIM1, AHSP, BCL2L1, BCL3, BLVRB, BPGM, CA1, CALCOCO1, CCR7, CDKN2B, CNNM3, CYBRD1, DCAF12, DMTN, E2F2, EDAR, ELAPOR1, EPB42, EPHX2, FCHO2, FECH, FHIT, FOXO3, GMPR, GYPB, HBD, HBM, IGF1R, ILF3, KANK2, KRT72, LDLR, LEF1, MAL, MICAL2, MMP28, NDRG1, NOSIP, PDE4A, PDZK1IP1, PHF21A, PLEK2, RAB3IL1, RBM38, SELENBP1, SLC4A1, SNCA, TENT5C, TGM2, TMOD1, TNS1, TRIM58, UBE2O
Column: 41467_2020_17312_MOESM9_ESM.xlsx-Supplementary_Data_6-Unnamed_1
Caption: this dataset, which is in line with the life-extending variant decreasing expression (Supplementary Data **6**)  Supplementary Data 6

Genes (8): APOE, FGD6, FOXO3, LDLR, LPA, SLC4A7, TOX3, ZW10
Column: 41467_2020_Article_17312.nxml--Nearest_Gene
Caption: of cis-acting eQTL colocalisation for eight out of 10 loci. In total, we highlight **2**  eQTL for 78 genes colocalise with the GWAS signal at 9 out of 10 loci of interestSLC4A7LINC02513FOXO3LPACDKN2B-AS1ZW10FGD6LDLRAPOE

Genes (13): BTNL2, C6orf15, FADS2, HFE, HLA-G, NAT2, RIPOR2, TEX14, TF, TFRC, TMPRSS6, WDR75, ZAN
Column: 41467_2020_17312_MOESM11_ESM.xlsx-Supplementary_Data_8-SNP_Label
Caption: the loci, including the hereditary haemochromatosis locus, as confirmed by leave-one-out analyses (Supplementary Data **8**)  Supplementary Data 8

Genes (15): APOE, ATXN2, DEF8, FGD6, FOXO3, FURIN, HTT, KCNK3, LDLR, LPA, MAGI3, SLC4A7, TCF7L2, TOX3, TYR
Column: 41467_2020_17312_MOESM6_ESM.xlsx-Supplementary_Data_3-Locus
Caption: traits, while parental lifespan-specific loci were associated with smoking and risk taking (Supplementary Data **3**)  Supplementary Data 3

Genes (17): APOE, ATXN2, DEF8, FGD6, FOXO3, FURIN, HTT, KCNK3, LDLR, LPA, MAGI3, NOL4L, SLC4A7, TCF7L2, TOX3, TYR, ZW10
Column: 41467_2020_17312_MOESM7_ESM.xlsx-Supplementary_Data_4-Unnamed_0
Caption: Supplementary Data 4

Genes (16): APOE, ATXN2, DEF8, FGD6, FOXO3, FURIN, HTT, KCNK3, LDLR, LPA, MAGI3, SLC4A7, TCF7L2, TOX3, TYR, ZW10
Column: 41467_2020_17312_MOESM5_ESM.xlsx-Supplementary_Data_2-Unnamed_0
Caption: therefore performed a meta-analysis of GWAS of healthspan, parental lifespan, and longevity, which identified **2**  Supplementary Data 2

Genes (21): ANKK1, BCL3, CDKN2B, CKM, DOCK6, EXOC3L2, FGD6, FOXO3, ILF3, KANK2, MAP3K4, NECTIN2, NEK10, PDE4A, SLC22A1, SLC22A3, SLC44A2, SMARCA4, SPC24, TTC12, USP28
Column: 41467_2020_17312_MOESM8_ESM.xlsx-Supplementary_Data_5_-_Cis-Unnamed_3
Caption: colocalisation with gene expression quantitative trait loci (eQTL), we find strong evidence (FDRSMR < **5**)  Supplementary Data 5

Genes (50): ABLIM1, AHSP, BCL2L1, BLVRB, BPGM, CA1, CALCOCO1, CCR7, CNNM3, CYBRD1, DCAF12, DMTN, E2F2, EDAR, ELAPOR1, EPB42, EPHX2, FCHO2, FECH, FHIT, FOXO3B, GMPR, GYPB, HBD, HBM, IFIT1B, IGF1R, KRT72, LDLR, LEF1, MAL, MEGF6, MICAL2, MMP28, NDRG1, NOSIP, PDZK1IP1, PHF21A, PLEK2, RAB3IL1, RBM38, SELENBP1, SLC4A1, SNCA, TENT5C, TGM2, TMOD1, TNS1, TRIM58, UBE2O
Column: 41467_2020_17312_MOESM8_ESM.xlsx-Supplementary_Data_5_-_Trans-Unnamed_3
Caption: colocalisation with gene expression quantitative trait loci (eQTL), we find strong evidence (FDRSMR < **5**)  Supplementary Data 5

Paper: PMC7366647
